Gene lists read by software from the paper's tables and supplementary files (Rummagene). Names were converted to human gene symbols, whatever the organism studied; row order is not kept.

Genes (30): RAC1, TLR6, MSR1, CORO1C, VAMP3, CD14, ITGB5, CD36, PLIN3, MPO, CALR, RAB5C, CANX, ATP6V1A, LAMP1, CTSL, SCARB1, C1R, ATP6V1C1, OLR1, LGMN, ATP6V1F, HLA-E, ATP6V0E1, TRIOBP, CORO1B, ATP6V1B2, NCF2, ATP6AP1, PRDX1
Column: 41598_2017_18528_MOESM8_ESM.xlsx-Suppl_table_5-S7_Table_Cassettes_found_upstream_of_phagosome-associated_genes_see_Supplementary_Table_S4_as_in_the_comparative_stage_of_the_pipeline
Caption: Supplementary Table 7

Genes (69): ITGB5, PLOD1, PECAM1, CALR, LAMP2, PPT1, FPR3, OLR1, CPVL, TUBA1B, RNASE6, MSR1, MNDA, CD14, LST1, FGL2, HLA-DRA, GPX1, IFITM2, GAS7, ADA2, CSF3R, CD163, CFD, TLR4, RAB5C, APOC1, CD302, MS4A6A, CD36, HLA-DPA1, PYGL, COLEC12, TIMP2, LIPA, DPYSL2, CNPY3, PYCARD, FCN1, GUSB, RXRA, UBAC1, CLEC10A, NCF4, TBXAS1, GLIPR1, SCPEP1, TYROBP, MFSD1, FCGRT, SELENOP, THBS1, ALOX5, TGFBI, LMO2, HLA-DMA, FCGR3B, SCARB2, CLEC7A, CSF1R, HLA-DMB, LY86, CD209, TUBA1A, ZNF185, HLA-DPB1, ADORA3, ITGB2, CST3
Column: 41598_2017_18528_MOESM5_ESM.xlsx-offswitch_SMN_Simons_data_compa-S4_Table
Caption: Supplementary Table 4

Paper: PMC5766484
